Source: Rummagene, which extracts columns of genes from supplementary tables. Genes are given as human symbols even where the study used another organism, and not in the table's order.

Genes (13): MGST1, CYP27A1, ALDH1L1, ACOT11, UCP2, COXFA4L3, SLC25A4, KMO, ACADL, SLC25A19, ALDH1B1, BID, PPIF
Column: fcvm-12-1526151.nxml-Table_1-Gene

Genes (15): BID, SLC25A4, COXFA4L3, MGST1, CYP27A1, ALDH1L1, ALDH1B1, ACOT11, ACADL, CYP27B1, GPX1, KMO, UCP2, SLC25A19, PPIF
Column: Table4.xlsx-Table_S4_DEGS-gene

Paper: PMC12106394
